Paper: PMC6990132
Source: Rummagene, which extracts columns of genes from supplementary tables. Genes are given as human symbols even where the study used another organism, and not in the table's order.

Column: Table_3.XLSX-stromal_score_group-row_names_tT
Caption: and screened 195 up-regulated DEGs and 870 down-regulated DEGs in the stromal score group (**Supplementary Table 3**)  DEGs based on stromal score group  Click here for additional data file
Genes (1006): A2M AANAT ABCA6 ABCA8 ABCA9 ABCC3 ABCC9 ABI3 ABLIM3 ACOX2 ACP3 ACP6 ACSM3 ACVRL1 ADA2 ADAM11 ADAM19 ADAM22 ADAM9 ADAMDEC1 ADAMTS14 ADAMTS2 ADAMTS5 ADAMTSL2 ADAP1 ADAP2 ADGRD1 ADGRE3 ADGRF5 ADGRL2 ADGRL4 ADM ADORA3 AFAP1 AIM2 AKAP12 ALOX5 ALOX5AP ALPL AMIGO2 AMN AMPD1 ANG ANGPTL2 ANKRD22 ANKRD34B ANO7 ANXA2 ANXA5 AOAH AP1S2 APCDD1 APLNR APOA2 APOBEC3A APOL3 AQP9 ARAP3 ARHGAP22 ARHGAP24 ARHGAP29 ARHGAP31 ARHGEF10L ARHGEF11 ARMC9 ARMH4 ARSG ASGR1 ASGR2 ASIC1 ASPNAT ATOH8 ATP10A BASP1 BCAM BCAR1 BCL2A1 BCL6 BEND6 BEX3 BGN BIVM BLNK BLVRA BLVRB BMP5 BMPR1B BPI BST1 BTNL9 C10orf105 C19orf38 C1QA C1QB C1QC C1QTNF1 C1orf162 C2 C20orf203 C3 C5AR1 C5AR2 C7 C9orf43 C9orf72 CABLES1 CACHD1 CACNA2D3 CALD1 CAMK1 CAMK2D CAMP CAMSAP2 CAPN2 CARD14 CARD16 CASP1 CASP5 CASTOR2 CATSPER1 CAVIN3 CCDC169 CCDC170 CCDC24 CCDC40 CCDC50 CCDC80 CCIN CCL1 CCL14 CCL18 CCL2 CCNA1 CCR1 CCR2 CCR3 CCR5 CD101 CD14 CD163 CD163L1 CD180 CD1A CD1B CD1C CD1D CD1E CD200R1 CD209 CD276 CD300C CD300E CD300LB CD36 CD4 CD48 CD68 CD74 CD86 CD93 CDA CDC42BPG CDC42EP1 CDC42EP3 CDH1 CDH11 CDH23 CDH24 CDH5 CDKN2B CEACAM19 CEACAM3 CEACAM8 CEBPB CEBPD CES1 CES3 CETP CFAP263 CFI CFP CGREF1 CHD5 CHL1 CHRDL1 CHST15 CIBAR1 CIMAP1B CKAP4 CLEC10A CLEC11A CLEC12A CLEC1A CLEC3B CLEC4A CLEC4C CLEC4D CLEC4E CLEC4F CLEC4G CLEC5A CLEC6A CLEC7A CMBL CMKLR1 CNNM1 COBL COBLL1 COL1A1 COL1A2 COL23A1 COL27A1 COL2A1 COL3A1 COL4A2 COL4A5 COL5A3 COL6A3 COL8A2 COLEC12 COTL1 CP CPAMD8 CPED1 CPM CPVL CR1 CREB5 CRIP3 CRISPLD2 CRTAM CRYBG3 CSF1R CSF2RA CST3 CSTA CTSB CTSF CTSH CTSL CTSS CTSZ CUEDC1 CUX2 CX3CR1 CXCL10 CXCL12 CXCL14 CXCL16 CXCL9 CYBB CYP1B1 CYP27A1 CYRIA CYTH4 DAAM2 DAGLA DAPL1 DAPP1 DCANP1 DCLK1 DCN DES DGAT2 DHRS3 DHRS9 DIPK2B DNAAF3 DNAAF4 DNASE1L3 DNMT3B DOC2A DOCK3 DOK2 DOK4 DPP10 DPY19L2 DPYD DPYSL2 DST DTX4 DUSP15 DUSP6 DYSF DYTN EBF4 EDA2R EDNRB EFCAB6 EFEMP1 EGR2 EMCN EMID1 ENHO ENPEP EPAS1 EPB41L3 EPCAM EPHB2 EPHB3 EPOP EPS8 EPSTI1 ESM1 ESYT3 EXT1 F5 FABP4 FAHD2B FAM114A1 FAM171A2 FAM20C FAM229B FAM86B1 FAM86B2 FANK1 FBLN2 FBN2 FBP1 FCAR FCER1G FCER2 FCGBP FCGR1A FCGR2A FCGR2B FCGR2C FCGR3A FCGR3B FCGRT FCN1 FCRL5 FCRLA FEZ1 FFAR2 FFAR3 FFAR4 FGD2 FGD4 FGD6 FGF17 FGL2 FGR FLG FLG2 FLRT2 FLT1 FLVCR2 FMN1 FMO2 FMO3 FN1 FOLR2 FOLR3 FPR1 FPR2 FPR3 FRZB FSTL1 FUT6 FXYD6 FYB1 FZD2 G0S2 GABBR1 GASK1B GATA2 GBP1 GCAT GCNT2 GFRA2 GHR GIMAP1 GIMAP4 GIMAP5 GIMAP7 GIMAP8 GJA1 GLB1L2 GLDN GLIPR2 GLT1D1 GNG11 GNG12 GNGT2 GNPDA1 GOLGA8A GOLGA8B GPBAR1 GPNMB GPR183 GPR34 GPR65 GPR84 GPRIN3 GPT2 GPX8 GRID2IP GRIK5 GRK5 GRN GUCY2C GYG2 GZMK HAVCR2 HCK HDAC9 HECW2 HFE HID1 HK3 HLA-DMB HLA-DPA1 HLA-DPB1 HLA-DQA1 HLA-DQA2 HLA-DQB1 HLA-DQB2 HLA-DRA HLA-DRB1 HLA-DRB5 HMOX1 HNMT HORMAD1 HOXA4 HOXA6 HP HPSE HS3ST1 HSPA4L HSPA6 HTR7 HTRA1 HVCN1 ID4 IER3 IFI30 IFI44L IFIT1 IFIT2 IFNK IGF2 IGF2R IGFBP2 IGFBP3 IGFBP4 IGFBP5 IGSF6 IL10 IL10RA IL13RA1 IL15 IL17RA IL17RE IL1R2 IL1RN IL27 IL31RA IL33 IL6ST INTU IPCEF1 IQSEC1 IQSEC2 IRAG1 IRF4 IRF8 IRX3 IRX5 ISLR ITGA1 ITGA7 ITGA8 ITGAL ITGAM ITGAX ITGB2 ITGB3 ITGB5 ITGB7 ITIH5 ITPKA JAML JAZF1 JCHAIN KCNA3 KCNA5 KCNC3 KCNE1 KCNH3 KCNJ15 KCNJ2 KCNK10 KCNK13 KCNMB1 KCNQ1 KCTD12 KDM7A KDR KHDRBS3 KIAA0513 KIF17 KIF26B KIRREL1 KITLG KLF4 KLHL30 KLHL31 KMO KREMEN1 KRT18 KRT23 KRT8 KYNU LAMA4 LAPTM4B LBP LCN2 LDB2 LFNG LGALS2 LGALS3 LGI2 LGMN LIFR LILRA1 LILRA2 LILRA3 LILRA4 LILRA5 LILRA6 LILRB1 LILRB2 LILRB3 LILRB4 LILRB5 LIMCH1 LIPN LOC728392 LONRF3 LPAR6 LPL LRP1 LRRC25 LRRC32 LRRK2 LSP1 LST1 LTBP4 LTF LUM LY86 LY96 LYVE1 LYZ MAFB MAMDC2 MAML2 MAN1C1 MAP1A MARCKS MARCO MATCAP2 MATN4 MCEMP1 MCUB MDFI MDFIC MDGA1 ME1 MECOM MEFV MEGF9 MEX3A MEX3B MFSD2A MGAM MGP MICAL2 MMP14 MMP15 MMP17 MMP2 MMP25 MMP8 MMP9 MMRN2 MNDA MPEG1 MRC1 MRC2 MS4A14 MS4A4A MS4A6A MS4A7 MSR1 MT1E MTMR11 MTSS1 MTUS1 MX1 MXRA5 MYBPH MYCL MYCN MYO10 MYO1E MYO7A MYOF NAALADL2 NACC2 NAGA NAMPT NCF1 NCF2 NCKAP5 NEDD9 NEK5 NEXN NFAM1 NFIB NGFR NHS NHSL2 NIBAN2 NID1 NLGN4X NLRC4 NLRP1 NLRP12 NLRP2 NOD2 NOS3 NOTUM NPAS1 NPL NPM2 NPW NR2F1 NR2F2 NR4A1 NR4A2 NRG1 NRGN NRP1 NRP2 NTNG2 NTRK2 NUAK2 NUGGC NXF3 OAS1 OAS2 OASL OBSCN OBSL1 OGDHL OGFRL1 OLFM1 OLFML2A OLFML3 OLIG1 OLR1 OR52K1 OR52K2 ORM1 OSBPL11 OSCAR OTOA OTUD1 OTULINL P2RY13 P2RY6 P3H2 P3H4 PACSIN1 PADI2 PALM PARM1 PARVA PCBP3 PCDH17 PCDH18 PCSK4 PCSK5 PDCD1LG2 PDE2A PDE4A PDE4B PDK4 PECAM1 PECR PF4 PFKFB2 PFKFB4 PGA3 PGM5 PHKA1 PHOSPHO1 PID1 PIGR PILRA PKIB PLA2G2D PLA2G7 PLAAT3 PLBD1 PLD2 PLEKHG4 PLPP3 PLPPR3 PLS1 PLVAP PLXNB1 PMM1 PMP22 PNPLA1 POGLUT2 POU2F2 PPARG PPFIA4 PPFIBP2 PPM1J PRDM16 PRELID3A PRKCA PRLR PSAP PTAFR PTGER1 PTGFR PTGIR PTGS2 PTK2 PTPRJ PTPRM PTPRO QPCT RAB31 RAB38 RAB3IL1 RAC3 RANBP17 RAPH1 RASGEF1B RASSF4 RBM47 RBMS3 RBP7 RCBTB2 RCN3 REEP2 RETN RGL1 RGL3 RGS1 RGS2 RGS9BP RHOBTB1 RHOU RHPN1 RIMKLA RIN1 RIN2 RMDN2 RNASE1 RNASE4 RNASE6 RND3 RNF144B RPGRIP1 RPH3A RRAS RTN1 RTN4R RUBCNL RUFY4 RXRA S100A10 S100A11 S100A12 S100A16 S100A4 S100A6 S100A8 S100A9 S100P S1PR3 SALL4 SAMD11 SAMD4A SAMHD1 SARDH SASH1 SAT1 SAXO2 SCARA5 SCIMP SCPEP1 SCUBE1 SDC1 SDC2 SDC3 SECTM1 SEMA3C SEMA3F SEMA4A SEMA6D SERINC2 SERPINA1 SERPINB10 SERPINB2 SERPINB8 SERPINB9 SERPINF1 SETBP1 SEZ6L2 SGK1 SGK2 SGMS2 SGSH SH3BP5 SH3TC1 SHTN1 SIGLEC1 SIGLEC10 SIGLEC11 SIGLEC14 SIGLEC16 SIGLEC5 SIGLEC7 SIGLEC9 SIRPB1 SIRPB2 SIRPD SKIDA1 SLAMF7 SLC11A1 SLC15A3 SLC16A6 SLC18B1 SLC1A3 SLC22A3 SLC24A4 SLC26A11 SLC29A2 SLC29A4 SLC2A3 SLC2A6 SLC37A2 SLC37A3 SLC43A2 SLC46A2 SLC49A3 SLC4A3 SLC5A5 SLC6A1 SLC6A12 SLC7A7 SLC8A1 SLC9A9 SLCO2B1 SLCO4C1 SLIT3 SLITRK4 SMIM14 SMOC1 SMPDL3A SNAI2 SNCAIP SNTB2 SNX25 SOHLH2 SORT1 SOWAHC SPARCL1 SPATA6 SPATC1L SPOCK1 SPRED1 SPTLC3 SRGAP3 ST14 ST3GAL5 ST6GALNAC3 ST8SIA1 STAB1 STEAP4 STK33 STS STX11 SULF2 SULT1B1 SVEP1 SYT17 SYTL3 TBC1D12 TBC1D9 TDRD9 TENM4 TF TFEB TGFBI TGM2 TGM5 THBD THBS1 THEMIS2 THY1 TICAM2 TIFAB TIMD4 TIMP4 TJP1 TKTL2 TLCD4 TLDC2 TLR1 TLR10 TLR2 TLR4 TLR5 TLR6 TLR7 TLR8 TMCC3 TMEM117 TMEM121B TMEM132A TMEM132C TMEM150B TMEM170B TMEM176A TMEM176B TMEM38A TMEM47 TMEM67 TMPRSS13 TMTC1 TNC TNFAIP2 TNFAIP6 TNFRSF11A TNFRSF1B TNFRSF8 TNFRSF9 TNFSF10 TNFSF12 TNFSF15 TNFSF8 TNNI2 TOM1L1 TREM1 TRIM74 TRNP1 TRO TRPC6 TRPS1 TRPV4 TSHZ3 TSPAN7 TTC8 TUBA4A TYMP TYRO3 TYROBP UGT3A2 UNC13B UNC5A UPK3A UPP1 USP2 VCAM1 VCAN VDR VEGFC VENTX VGLL3 VIPR1 VNN1 VNN2 VSIG2 VSIG4 VSTM1 VWCE WDR35 WDR93 WFS1 WLS WNT5B WT1 YAP1 ZBP1 ZCCHC24 ZFHX4 ZFP36L1 ZMYND15 ZNF114 ZNF334 ZNF366 ZNF385A ZNF467 ZNF532 ZNF703 ZNF711 ZSCAN23

Column: Table_2.XLSX-immune_score_group-row_names_tT
Caption: we screened 331 up-regulated DEGs and 889 down-regulated DEGs in the immune score group (**Supplementary Table 2**)  DEGs based on immune score group  Click here for additional data file
Genes (1153): AANAT ABCA6 ABCA9 ABCC3 ABI3 ABLIM3 ACOX2 ACP3 ACP6 ACSL1 ACSM1 ACSM3 ACVRL1 ACY3 ADA2 ADAM19 ADAM22 ADAM8 ADAM9 ADAMDEC1 ADAMTS1 ADAMTS14 ADAMTS18 ADAP1 ADAP2 ADGRA2 ADGRD1 ADGRE1 ADGRE3 ADGRL3 ADM ADORA3 ADRA2A ADRA2C AEBP1 AGTRAP AHR AIF1L AIFM3 AIG1 AIM2 AJUBA AKAP7 ALDH5A1 ALOX5 ALOX5AP AMN ANG ANKRD13B ANKRD22 ANKRD34B ANKRD55 ANO7 ANXA2 ANXA5 AOAH AP1S2 APCDD1 APOA2 APOBEC3A APOBR APOL3 AQP9 ARAP3 ARHGAP24 ARHGAP26 ARHGAP29 ARHGAP31 ARHGEF10L ARHGEF11 ARHGEF16 ARHGEF17 ARMC9 ARMH4 ARPP21 ARRB2 ARSG ARVCF ASB2 ASGR1 ASGR2 ASIC1 ASPNAT ASS1 ATOH8 ATP10A ATP7B ATP9A AUTS2 AVPR1B BAG3 BASP1 BCAM BCL2A1 BCL6 BEND6 BEST1 BIVM BLNK BLVRA BLVRB BMAL1 BPI BRINP2 BST1 C10orf105 C19orf38 C1QA C1QB C1QC C1orf162 C1orf54 C2 C20orf203 C3 C5AR1 C5AR2 C9orf43 C9orf72 CABLES1 CACNA1C CACNA2D3 CADM1 CALN1 CAMK1 CAMK2D CAMP CAMSAP2 CAPN2 CARD14 CARD16 CASKIN1 CASKIN2 CASP1 CASP5 CAST CASTOR2 CATSPER1 CAVIN3 CBX2 CCDC169 CCDC170 CCDC171 CCDC40 CCIN CCL1 CCL22 CCL23 CCL3 CCL5 CCR1 CCR2 CCR3 CCR5 CD101 CD14 CD163 CD163L1 CD180 CD1A CD1B CD1C CD1D CD1E CD200R1 CD209 CD300A CD300C CD300E CD300LB CD300LF CD36 CD4 CD48 CD52 CD68 CD74 CD86 CD93 CDA CDC42BPG CDC42EP1 CDC42EP3 CDH23 CDH24 CDK14 CDK6 CDKN2B CEACAM19 CEACAM3 CEACAM8 CEBPB CEBPD CEP70 CERCAM CES1 CES3 CES4A CETP CFP CHD5 CHST15 CHST2 CIITA CIMAP1B CIROZ CKAP4 CLBA1 CLCN5 CLDN10 CLEC10A CLEC11A CLEC12A CLEC1A CLEC1B CLEC4A CLEC4C CLEC4D CLEC4E CLEC4F CLEC4G CLEC5A CLEC6A CLEC7A CMBL CMKLR1 CNIH3 COL23A1 COL27A1 COL2A1 COL4A5 COL8A2 COLEC12 COPZ2 COTL1 CPA3 CPAMD8 CPED1 CPM CPVL CR1 CREB5 CRIP1 CRIP3 CRISPLD2 CRTAM CRYBG3 CSF1R CSF2RA CST3 CSTA CTSB CTSD CTSF CTSH CTSL CTSS CTSV CTSZ CTXN1 CUEDC1 CUX2 CX3CR1 CXCL10 CXCL16 CXCL9 CXCR1 CXCR2 CYBB CYP1B1 CYP27A1 CYP2E1 CYP4F11 CYRIA CYTH4 CYTIP CYTL1 DACH1 DAGLA DAPP1 DBN1 DCANP1 DCLK2 DEFA1B DES DGAT2 DHRS9 DKK2 DLL3 DNAAF3 DNAAF4 DNAH3 DNAJC5B DNM1 DNMT3B DOC2A DOCK3 DOK2 DOK4 DPP10 DPP4 DPY19L2 DPYD DPYSL2 DSC2 DST DTNA DTX4 DUSP15 DUSP6 DYSF DYTN EBF4 ECHDC3 EDA2R EFCAB6 EFNB3 EGFL8 EGR2 EHD4 ELOVL3 EMID1 ENHO EPB41L3 EPCAM EPHB2 EPHB3 EPS8 EPSTI1 ERG ESYT3 EVPL EXT1 F5 FAHD2B FAM151B FAM171A2 FAM20C FAM229B FAM86B1 FAM86B2 FANK1 FBLN1 FBP1 FCAR FCER1G FCER2 FCGBP FCGR1A FCGR2A FCGR2B FCGR2C FCGR3A FCGR3B FCGRT FCN1 FCRLB FEZ1 FFAR2 FFAR4 FGD2 FGD4 FGD6 FGF13 FGF17 FGL2 FGR FLG FLG2 FLOT1 FLVCR2 FMN1 FN1 FOLR2 FOLR3 FPR1 FPR2 FTCD FUT6 FXYD6 FZD2 G0S2 GAA GABBR1 GAS7 GASK1A GASK1B GATA2 GBP1 GCAT GCHFR GCNT2 GCSAML GDF1 GDF15 GFRA2 GGT1 GIMAP1 GIMAP4 GIMAP5 GIMAP7 GIMAP8 GJC1 GLIPR2 GLIS3 GLT1D1 GNG11 GNGT2 GNPDA1 GOLGA8A GOLGA8B GPBAR1 GPC2 GPC6 GPHN GPNMB GPR132 GPR137B GPR141 GPR183 GPR34 GPR65 GPR84 GPRIN3 GPSM1 GPT2 GRIK5 GRK5 GRN GUCY2C GYG2 H2AJ HAVCR2 HCAR3 HCK HDAC9 HEXB HFE HHIP HHLA2 HK3 HLA-DMA HLA-DMB HLA-DOA HLA-DPA1 HLA-DPB1 HLA-DQA1 HLA-DQA2 HLA-DQB1 HLA-DQB2 HLA-DRA HLA-DRB1 HLA-DRB5 HLA-F HLX HMOX1 HNMT HNRNPLL HORMAD1 HOXB2 HP HPSE HRH2 HRNR HSPA4L HSPA6 HSPG2 HTR1F HTR7 HVCN1 ICAM1 IER3 IFI30 IFI44L IFIT1 IFNGR1 IFNK IFNLR1 IGF1R IGF2R IGFBP2 IGLL1 IGSF6 IL10 IL10RA IL12RB1 IL13RA1 IL15 IL17RA IL17RE IL1R2 IL1RN IL21R IL27 IL31RA INTU IPCEF1 IQSEC1 IQSEC2 IRAG1 IRF4 IRF8 IRX1 IRX3 IRX5 ITGA7 ITGAL ITGAM ITGAX ITGB2 ITGB3 ITGB5 ITGB6 ITGB7 ITM2A ITPKA JAML JAZF1 KCNA3 KCNA5 KCNC3 KCNE1 KCNH3 KCNJ11 KCNJ15 KCNJ2 KCNK10 KCNK13 KCNMB1 KCNQ1 KCNQ5 KCTD12 KCTD17 KCTD7 KDM7A KHDRBS3 KIAA0513 KIAA1549 KIF17 KIF1C KIF26B KIF7 KIRREL3 KLF4 KLHL23 KLHL30 KLK1 KMO KRT23 KRT80 KYNU L3MBTL4 LAMB3 LAMC3 LAPTM4B LCN2 LDLRAD3 LEP LFNG LGALS1 LGALS2 LGALS3 LGI2 LGR4 LILRA1 LILRA2 LILRA3 LILRA4 LILRA5 LILRA6 LILRB1 LILRB2 LILRB3 LILRB4 LILRB5 LIPN LMNA LMTK1 LOC728392 LONRF3 LOXL1 LOXL4 LPAR1 LPL LRP1 LRP1B LRP5 LRRC25 LRRK2 LSP1 LST1 LTF LY86 LY96 LYNX1 LYVE1 LYZ MAFB MAMDC2 MAN1C1 MANSC1 MAP1A MAP3K15 MARCKS MARCO MAST1 MATCAP2 MATN4 MCEMP1 MCOLN2 MCUB MDFI MDFIC MDGA1 ME1 MEFV MEGF6 MEGF9 METRNL MEX3A MEX3B MFSD2A MGAM MICAL1 MICAL2 MILR1 MKX MLC1 MLLT11 MMP15 MMP17 MMP2 MMP25 MMP8 MMP9 MNDA MPEG1 MPP7 MPZL2 MRC1 MRC2 MS4A14 MS4A4A MS4A6A MS4A7 MSI2 MSR1 MT1E MTARC1 MTCL1 MTMR11 MTSS1 MUC4 MVP MX1 MX2 MYBPH MYCL MYCN MYO1B MYO1C MYO1E MYO1F MYO5C MYO7A MYOF MYOZ3 NAALADL2 NACC2 NADK NAGA NAIP NAMPT NCF1 NCF2 NCR3LG1 NDRG2 NEDD9 NEK5 NEXN NFAM1 NHS NHSL2 NIBAN2 NID1 NINJ1 NKD1 NKD2 NKX3-1 NLGN2 NLRC4 NLRP1 NLRP12 NLRP2 NLRP3 NMUR1 NOD2 NOG NOS3 NPL NPM2 NPTX1 NPW NR4A1 NR4A2 NRG1 NRGN NRP1 NTNG2 NUAK2 NUDT10 OAS1 OAS2 OASL OBSCN OBSL1 OGDHL OGFRL1 OLFML3 OLIG1 OLR1 OPLAH OR52K1 OR52K2 ORM1 OSBPL11 OSCAR OTOA OTUD1 OTULINL P2RX7 P2RY13 P2RY6 P3H3 P3H4 PABPC4L PACSIN1 PADI2 PADI4 PADI6 PAK1 PALM PARM1 PCBP3 PCDHB13 PCSK4 PCSK5 PDCD1LG2 PDE2A PDE4A PDE7B PDK4 PDPN PDZD7 PECAM1 PECR PELI1 PF4 PFKFB2 PFKFB4 PGA3 PGM5 PHACTR3 PHKA1 PHLDB1 PHOSPHO1 PI4K2A PID1 PIGR PIK3R5 PILRA PKIB PLA2G2D PLA2G4C PLA2G7 PLAAT3 PLAAT5 PLAUR PLB1 PLBD1 PLCH1 PLD2 PLD4 PLEC PLEKHG4 PLS1 PLXDC2 PLXNB1 PMM1 PNOC PNPLA1 POGLUT2 POPDC1 POU2F2 PPARD PPBP PPFIA4 PPFIBP2 PPM1H PPM1J PPM1M PRKAR2B PRKCA PRKCD PRLR PROM1 PRR15 PRR16 PRRG1 PRRT4 PSAP PSTPIP1 PTAFR PTGER1 PTGIR PTGS2 PTK2 PTK7 PTPN14 PTPRE PTPRG PTPRJ PTPRO PURG QPCT RAB11FIP5 RAB31 RAB38 RAB9B RAC3 RARG RASGRP4 RASL12 RASSF4 RBM47 RBP7 RCBTB2 RCN3 REEP2 RELL2 RGL1 RGS10 RGS2 RGS9BP RHBDF2 RHEX RHOBTB1 RHOU RIN1 RIN2 RIPOR2 RMDN2 RNASE1 RNASE2 RNASE4 RNASE6 RNF144B RNF175 RPGRIP1 RPGRIP1L RPH3A RRAS RTKN RTN1 RTN4R RTP4 RUBCNL RUFY4 RXFP1 RXFP2 RXRA RYR1 S100A10 S100A11 S100A12 S100A16 S100A4 S100A6 S100A8 S100A9 S100P S1PR3 SALL4 SAMD11 SAMD4A SAMHD1 SASH1 SAT1 SAXO2 SCARA5 SCIMP SCN11A SCN9A SCPEP1 SCUBE1 SDC2 SDC3 SECTM1 SELENOP SEMA3C SEMA3F SEMA4A SERINC2 SERPINA1 SERPINB10 SERPINB2 SERPINB6 SERPINB8 SERPINB9 SERPINE1 SERPINF1 SERPING1 SERPINI2 SETBP1 SEZ6L2 SGK1 SGMS2 SGSH SH3BP5 SH3TC1 SHANK1 SHANK3 SHF SHTN1 SIGLEC1 SIGLEC10 SIGLEC11 SIGLEC14 SIGLEC16 SIGLEC5 SIGLEC7 SIGLEC9 SIRPA SIRPB1 SIRPB2 SIRPD SIX3 SKAP2 SLA SLAMF1 SLAMF7 SLC11A1 SLC12A3 SLC12A8 SLC12A9 SLC15A3 SLC16A2 SLC16A3 SLC16A6 SLC18B1 SLC1A3 SLC22A15 SLC24A3 SLC24A4 SLC26A11 SLC29A4 SLC2A6 SLC2A9 SLC37A2 SLC43A2 SLC46A2 SLC49A3 SLC4A3 SLC6A12 SLC7A7 SLC8A1 SLC9A9 SLCO4C1 SLFN5 SLITRK5 SMIM14 SMIM24 SMO SMPDL3A SMPDL3B SNCAIP SNTB2 SNX10 SNX25 SOHLH2 SORCS2 SORT1 SPATA6 SPATC1L SPINT1 SPNS2 SPOCK1 SPRY2 SPTLC3 SRC SRGAP2 SRGAP3 SSTR2 ST14 ST3GAL5 ST6GALNAC3 STAB1 STARD8 STEAP4 STON1 STON2 STOX2 STS STX11 STXBP1 SUCLG2 SULF2 SULT1C4 SVOPL SYDE1 SYN2 SYT17 SYTL3 TAFA5 TAS2R60 TASL TBC1D12 TBC1D16 TBC1D2 TBC1D8 TBC1D9 TCIRG1 TEKT2 TEX15 TFEB TGFBI THBD THBS1 THBS4 THEMIS2 TICAM2 TIFAB TIMD4 TKTL2 TLDC2 TLR1 TLR10 TLR2 TLR4 TLR5 TLR6 TLR7 TLR8 TMCC3 TMED7-TICAM2 TMEFF1 TMEM117 TMEM121B TMEM132A TMEM144 TMEM150B TMEM169 TMEM170B TMEM176A TMEM176B TMEM217 TMEM38A TMEM51 TMEM67 TMPRSS11D TMPRSS13 TMSB15B TMT1B TMTC1 TNFAIP2 TNFRSF11A TNFRSF1B TNFRSF8 TNFRSF9 TNFSF10 TNFSF12 TNFSF12-TNFSF13 TNFSF15 TNFSF8 TNNI2 TNNI3 TNNT1 TOM1L1 TPPP3 TPRG1 TREM1 TREML4 TRIM7 TRIM74 TRNP1 TRO TRPS1 TRPV4 TSPAN10 TSPAN11 TTC8 TTLL10 TUBA4A TWIST1 TXNDC2 TYMP TYRO3 TYROBP UBTD1 UBXN11 UGT2B28 UGT3A2 ULK2 UNC119 UNC13B UNC5A UNC93B1 UNCX UPK3A UPP1 VANGL2 VCAN VDR VENTX VIPR1 VNN1 VNN2 VSIG2 VSIG4 VSIR VSTM1 VWCE WASF1 WDR31 WDR35 WDR49 WDR93 WNT5B WT1 XKR5 ZBP1 ZBTB7B ZBTB7C ZBTB8A ZCCHC18 ZCCHC24 ZDHHC15 ZFP36 ZFP36L1 ZMYND15 ZNF114 ZNF366 ZNF385A ZNF391 ZNF467 ZNF503 ZNF532 ZNF610 ZNF648 ZNF703 ZNF711 ZSCAN23 ZSCAN31
